Paper: PMC9075716
Source: Rummagene, which extracts columns of genes from supplementary tables. Genes are given as human symbols even where the study used another organism, and not in the table's order.

Column: 41584_2022_Article_778.nxml--Gene
Caption: affected in human disease, with information on clinical manifestations, genetics and molecular signalling (Table **1**)  Disorders of ubiquitylation: genetics, mechanisms and phenotypesOTULINPOMPPSMA3PSMB4PSMB8PSMB9PSMB10PSMD12PSMG2RBCK1RNF31TNFAIP3UBA1XIAP
Genes (14): RNF31, TNFAIP3, PSMB8, RBCK1, PSMB9, PSMB10, PSMD12, POMP, OTULIN, PSMB4, PSMG2, UBA1, PSMA3, XIAP
